Gene lists read by software from the paper's tables and supplementary files (Rummagene). Names were converted to human gene symbols, whatever the organism studied; row order is not kept.

Genes (7): HLA-A HLA-B HLA-C HLA-DPB1 HLA-DQA1 HLA-DQB1 HLA-DRB1
Column: 251_2022_1288_MOESM1_ESM.xlsx-HLA_alleles_herpesvirus_4metaAn-Gene
Caption: Supplementary file1 (XLSX 96 KB)

Paper: PMC10205880
